Paper: PMC12171951
Source: Rummagene, which extracts columns of genes from supplementary tables. Genes are given as human symbols even where the study used another organism, and not in the table's order.

Column: zerd081336.ww1.pdf-4-Unnamed_0
Genes (9): RPS19, RPS24, RPS23, RPS21, RPS17, RPS18, RPS16, RPS15, RPS20
